Paper: PMC9867746
Source: Rummagene, which extracts columns of genes from supplementary tables. Genes are given as human symbols even where the study used another organism, and not in the table's order.

Column: 41531_2023_Article_446.nxml--Gene
Caption: TFs whose activity was estimated to differ between males and females. We observed that 1**3**  Top ten transcription factors enriched in differentially expressed target genesNFKB1RELASTAT3STAT1POU2F2CEBPAFOXO4KLF6RELBBATF
Genes (30): H2BC21, CA2, SERPINA1, H2AC6, RUSC1, POGK, REEP1, RGS2, SALL1, SGSH, IFITM2, DMXL2, AMD1, NELL2, ARMCX2, CXCR4, SLC2A6, GNG3, EFNA1, RAB6B, DENR, PRUNE2, KIF3C, DYNC1I1, NR4A2, CD14, SH3TC1, ID3, SNCA, MYD88

Column: 41531_2023_Article_446.nxml--Regulon
Genes (10): BATF, CEBPA, STAT3, FOXO4, RELA, NFKB1, KLF6, STAT1, RELB, POU2F2
